Paper: PMC8468264
Source: Rummagene, which extracts columns of genes from supplementary tables. Genes are given as human symbols even where the study used another organism, and not in the table's order.

Column: biomolecules-11-01361.nxml--Protein_Marker
Caption: receptors, secreted (such as cytokines), and intracellular (e.g., chaperones, enzymes, transporters, or transcription factors) (**Table 3**)  Characterization of protein markers of reactive astrogliosis divided by cellular localizationStructural and Membrane ProteinsCD109CD14CD36CD44Cx30Cx43EMP1FABP7/BLBPGFAPnestinS1P3STEAP4syneminTGM1vimentinSecreted ProteinsC3CFBCXCL10LCN2MFG-E8MTMX1SPK2PTX3Serpin A3NSerpin G1TIMP1TN-CTSP-1Intracellular ProteinsALDOCARG1FABP7GBP2HSPB1/HSP27HSPB5iNOSMAO-BNDRG2NFATNRF2PTGS2S100βSOX9SPHK1STAT3
Genes (33): SYNM, CD44, C3, ARG1, GFAP, CXCL10, MFGE8, CRYAB, STEAP4, STAT3, ALDOC, NES, PTGS2, LCN2, VIM, CD14, MAOB, SOX9, CFB, CD36, MCAT, S1PR3, THBS1, FABP7, SPHK1, PTX3, CD109, EMP1, NDRG2, PROK2, TIMP1, GBP2, TGM1
